Source: Rummagene, which extracts columns of genes from supplementary tables. Genes are given as human symbols even where the study used another organism, and not in the table's order.

Genes (26): FGFR2 PIK3CA NPM1 ATM IDH1 FBXW7 KIT BRAF AKT1 TP53 GNAS STK11 FLT3 RET CDH1 MET EGFR KDR PTEN KRAS NRAS NOTCH1 ERBB2 ERBB4 SMAD4 APC
Column: oncotarget-06-20863-s002.xlsx-Sheet1-Gene_name
Caption: namely IDH1, CDH1, KIT, FGFR2, FLT3, NPM1, PTEN, MET, AKT1, RET, NOTCH1 and ERBB4 (**Supplementary Table S2**)

Genes (282): RAB39A NKX2-3 SOX1 GLRA3 HSF4 FOXL2NB RPL39L BARX1 HDGFL3 NKX3-2 POU3F3 FOXG1 SPATA32 BSX ZNF569 OLIG1 IRX4 USP44 DKK1 RERG CDH7 SLC6A15 PROK2 ALX1 ANKRD18B PAX6 INSM2 LHX2 PHOX2A NPY1R RIPPLY2 MAB21L1 OTP DYDC2 SOST TRIM61 UNCX SFRP2 NKX1-2 TMEM196 EN1 BEND4 SPMIP8 NKX2-4 NRN1 WIF1 SLC16A12 GSX2 PAX9 SIX6 SOX21 TBC1D30 TLX2 POU3F2 CMTM3 SHE NR2E1 TAC1 LRRC9 C14orf39 CYP26C1 SLC18A2 CBLN1 MYOD1 MMD2 ONECUT1 PTF1A EMX2 EGR4 TBX18 ICAM4 TFPI2 FAM43B CYP26A1 FOXC2 SNCB ALX4 ASCL1 VAX1 POPDC1 CHST9 SLC22A16 ZNF471 LY6H FOXB2 PYGO1 OLIG3 IRX6 UTF1 BHMT EFS RSPO3 GALR3 SOX14 MGARP ZNF829 HELT FOXF2 HBM CLEC14A FIGLA ADRB3 JAM2 HCK NKX2-5 GLRB IRX3 ZDHHC22 GDF6 FOXD3 NEUROG1 RGS7BP GPR27 SNAP91 HOXD8 SMIM43 THBD SYT10 TBX2 HMGCLL1 MOS PRAC1 C1QL1 PTX3 RPRM TBR1 VGLL2 SCT TFAP2C GSC ALX3 PCDH8 PPP1R42 HOXD9 NWD2 EVX2 KCNA1 FGF4 FZD8 NKX6-1 FGF12 CNTN1 LMX1A ZNF568 PAX1 NKX2-2 SYT9 LDHB LHX5 SLC32A1 ZNF85 HMX3 SYCN CPXM1 IRX2 TBX15 CDO1 AMH FOXL2 VWDE RPRML LRRTM1 EYA4 TWIST1 LBX1 CCDC184 NEUROG3 FGF5 DMRT2 CRISPLD1 DOK5 CLIP4 NKX6-2 SGCE SYNDIG1 C1QL2 ADCYAP1 ITGA4 DYDC1 GLIPR1L1 SP9 PPM1E FAM162B ARHGAP20 SCGB3A1 FOXD4L1 RNF175 STMN2 PRKAA2 IRX5 BARHL2 SIM2 GALR1 WDR17 FOXB1 DMRTA2 HTR1B SPX RXRG CCDC181 EPO DCC POU3F1 RAX NOTO NKX2-1 TCF24 MT3 PTPRT POU4F1 SHISAL2B DLX5 SKOR1 TRH ZSCAN23 HAND1 FOXF1 COMP BHLHE23 CCDC169 SNX32 OR2I1 MKX DKK2 TLX1 PDPN BHLHE22 BHLHA9 OLIG2 TBX21 FBLL1 DLX6 HOXC13 CCDC178 ZNF347 FOXI3 ZSWIM2 TMEFF1 SIX1 HMX2 RORB NKX2-6 CLIC6 DDIT4L DEFB119 ZNF415 SIX3 PYDC1 GSC2 GREB1L NKX2-8 MAL GBX2 FOXD4 EVX1 AKR1B1 PRDM13 EID3 SOX11 GSX1 GALR2 CHST2 MSC HOXB13 CD34 GPR88 TLX3 ANO5 ZNF879 FAM181B SLC5A8 DPY19L2 LRRC4 FEZF2 RNF180 SLC10A4 GOLGA8M NPY CDH2 SNCA ZNF461 BARHL1
Column: oncotarget-06-20863-s003.xlsx-3D-id
Caption: list of the most differentially expressed genes between tumor and normal are supplied in **Supplementary Table S3A**

Genes (284): BHMT RERG POU3F3 LDHB NKX6-1 MAB21L1 NEUROG3 SMIM43 BEND4 SOX1 LRRC4 NKX3-2 FGF4 SKOR1 CCDC178 FOXF2 ALX4 NKX2-4 GSX1 MYOD1 TFAP2C HOXB13 CLIC6 FOXF1 RPL39L SLC22A16 ALX1 SP9 ZNF569 CDH7 EPO MKX LRRC9 PTPRT EID3 AKR1B1 FOXD3 TBX21 FOXD4 TMEFF1 SYCN DYDC2 FOXC2 ZNF85 CNTN1 SPATA32 IRX2 PPP1R42 EFS RGS7BP BSX SPMIP8 TWIST1 NR2E1 PRAC1 FOXI3 ZNF568 NKX6-2 HOXC13 SOST LMX1A IRX3 SIM2 ZNF829 GOLGA8M SNAP91 UNCX POU3F1 TRH HBM NRN1 SHE ADCYAP1 BHLHE22 GBX2 MOS JAM2 HOXD8 OR2I1 CD34 VAX1 RXRG HMX2 OLIG3 DKK2 EVX2 C1QL2 TBC1D30 NKX2-6 SOX14 PROK2 BHLHA9 CMTM3 BARX1 DYDC1 TBX15 RPRML ANO5 RSPO3 RIPPLY2 NKX2-3 ZNF471 NEUROG1 MMD2 LBX1 FOXL2 CLIP4 FOXL2NB TLX2 OLIG2 NKX2-5 DEFB119 CCDC184 ZNF347 MGARP COMP SPX TRIM61 NKX2-8 PRKAA2 SLC10A4 IRX4 IRX6 ADRB3 HMX3 WIF1 FOXB1 KCNA1 PAX9 MSC NPY1R ONECUT1 EVX1 ITGA4 MT3 CCDC181 SYNDIG1 FAM43B SNCA FAM162B NKX2-1 ICAM4 FOXD4L1 SFRP2 CDO1 HELT PDPN NKX2-2 LHX1 PYDC1 NPBWR1 PYGO1 ZSCAN23 HCK TBX2 CYP26C1 LHX2 TBR1 NOTO FOXB2 STMN2 CHST9 GLRA3 ZNF415 USP44 CLEC14A SIX3 GDF6 FGF5 THBD WDR17 GSX2 SHISAL2B IRX5 DDIT4L SNCB NWD2 SIX6 DCC ZNF879 GLIPR1L1 CDH2 PTX3 PPM1E CYP26A1 RAX VWDE FAM181B GSC2 SOX21 RAB39A EGR4 POPDC1 EYA4 UTF1 GALR1 SCT GLRB ZSWIM2 FEZF2 ZNF461 RPRM RORB HSF4 LY6H HOXD9 PRDM13 SNX32 SLC32A1 RNF175 HTR1B C1QL1 BARHL2 BARHL1 DMRTA2 CHST2 HAND1 PCDH8 RNF180 AMH PAX6 TLX1 GPR27 CCDC169 SLC5A8 BHLHE23 SLC16A12 NPY CBLN1 C14orf39 TFPI2 GREB1L ARHGAP20 INSM2 SYT9 GPR88 POU3F2 ASCL1 EMX2 DKK1 ZDHHC22 SOX11 OLIG1 GALR2 TCF24 DLX6 CRISPLD1 TMEM196 POU4F1 TAC1 SYT10 DLX5 SLC18A2 FGF12 DPY19L2 SIX1 OTP FBLL1 DOK5 TLX3 VGLL2 NKX1-2 FOXG1 FZD8 DMRT2 GSC PHOX2A GALR3 PAX1 PTF1A MSANTD3-TMEFF1 CPXM1 TBX18 ALX3 EN1 ANKRD18B SCGB3A1 LHX5 FIGLA SGCE MAL HMGCLL1 LRRTM1 SLC6A15
Column: oncotarget-06-20863-s003.xlsx-3D-symbol
Caption: list of the most differentially expressed genes between tumor and normal are supplied in **Supplementary Table S3A**

Genes (338): CTNND2 CD34 ASCL1 PPP1R16B ESRRG CDX2 NKX6-1 ATP8A2 NDRG4 TRPM3 ERBB4 GNAO1 GSG1L FOXF2 UNC5C ZNF347 CLSTN2 FLT4 HOXD13 ZNF568 GPR27 GDNF TCF24 WASF3 VAT1L C12orf56 CCDC169 ZFP28 NRG1 POU3F3 MMP23B ANK1 TMEM178B FNDC1 U2SURP TUBB6 FAT4 RGS7BP B3GAT2 SOHLH2 SOX8 SNTG1 TMEM132C C8orf88 CHL1 ZNF354C VEGFC RGS6 SSTR2 GJD2 KCNIP4 SOX21 SLC6A2 PRDM6 WNT2 KCNK9 NTSR1 VGLL3 CNR1 ZNF793 SLIT2 SORCS1 KCNK12 HSF4 GFPT2 LHFPL3 NOVA1 MOXD1 GUCY1A2 HMX3 OLIG3 EVC FBN1 NTRK3 TDRD10 VGLL2 NID2 NKX6-2 GDF6 WDR86 ITGA4 HAND2 ZNF582 DAAM2 PRKAA2 NKX2-2 DNM3 PHF21B DPY19L2 PPM1E PDE8B CDH2 IRF4 EMILIN3 LMX1A TAMALIN HMX2 PLPPR3 LRRC4 EBF3 EDIL3 BDNF EIF4E1B OSTM1 LAYN ZNF331 DYDC1 LMX1B EGFLAM TFAP2C CDHR1 LRRC7 RSPO4 EFCC1 ZNF671 LRFN5 DDIT4L TJP1 EFS KCNK13 UCHL1 KCNB1 ADGRL3 ADAMTS1 PTPRT B3GAT1 DZIP1 LAMA1 THSD7A SGK1 SHE DOK6 ACTA1 ZFPM2 TBX2 KCNS2 NPTX1 CNTNAP2 TMEM74 NKX2-8 CCDC169-SOHLH2 OLIG1 CACNA2D3 ST6GAL2 ODAD2 PLPP4 FLT3 CNTN4 STK32B FEZF1 SLITRK5 RGS17 THBD LMO1 ZNF132 INSYN2A TAFA4 LONRF2 ERC2 COL25A1 TENM4 PRDM14 ADAM23 TMEM132E HAND1 BICC1 CD38 HDGFL3 FOXL2NB LRRTM1 FREM2 TRIM71 RNF180 DLGAP3 SLC18A3 AKR1B1 PROK2 ZNF829 METTL24 PAX9 PPP1R3C AQP5 SNCB INTU FGF3 CHST9 IRX3 KCNA1 FOXB2 BEND5 COL26A1 CUX2 ELMO1 RASGRF1 KCND2 ZNF461 SNAI2 PROKR2 KCNB2 SYT6 AK5 SNX32 SMIM43 FOXE1 GFRA1 PTF1A ANTXR1 CRTAC1 SLC8A3 CADM2 FOXI3 BHLHE23 TUB POMC FBLL1 RSPO3 SLC35F1 SCGB3A1 RIMS4 CHST10 ELOVL4 RGMA ANKRD34B CLEC2L PAH PAX1 MAL CCDC13 FAM184B VAX1 NPY KAZN MMP17 FIGN SALL1 PODN EPHA7 GRID1 KIAA1217 POU4F1 CELF4 WNT7A FREM3 SPATA32 ZNF804B ACOT12 EID3 PKIA DMRT3 COL4A1 PREX1 NR2E1 SRRM4 RXRG DMRT1 SLC18A2 DLGAP1 PNPLA5 GABRB2 ADAMTS5 LSAMP SCARF2 GOLGA8M ADD2 RIMS2 EPHA6 TWIST2 RPRM EMX2 MLF1 KCNS3 KCNJ6 AGTR1 PLPP3 TM6SF1 PAQR9 GALR1 POPDC1 GLRB ZNF736 GLI3 ZNF43 EFEMP1 ARHGAP20 NID1 ADARB2 PHACTR3 WT1 CPXM1 ZNF879 RELN KIF5C RBM20 IL12RB2 GRIN2A SPSB4 TBXT ZNF285 SLCO4C1 ZNF536 NELL1 RPL22 RIPPLY2 MEGF11 DRD4 PLD5 FAM20A GHR QKI JAM3 ZNF625 MAMDC2 FGF5 INA NIM1K GABBR2 EOMES DNAH11 DGKI ST8SIA2 GRIN2C ZNF385B KCNQ5 ALKAL1 ARHGEF10 FOXB1 PAX6 SNAP91 NKX2-1 NCAM1 FOXG1 RIMS1 MPDZ ELOVL2 AUTS2 NPAS3 MINAR1 ADCY4
Column: oncotarget-06-20863-s003.xlsx-3E-id
Caption: list of the most differentially expressed genes between tumor and normal are supplied in **Supplementary Table S3A**

Genes (338): FLT3 PAX9 WNT7A AK5 VAT1L SLC6A2 SOX8 THBD CLEC2L PTPRT GOLGA8M SGK1 FAM20A CPXM1 RPL22 TUBB6 NDRG4 NPY AGTR1 ST6GAL2 CNTN4 AUTS2 GDF10 BHLHE23 PRKAA2 ADGRL3 NTRK3 TWIST2 UCHL1 HAND1 IRX3 ADAMTS1 ZNF229 SOHLH2 KCNIP4 IL12RB2 IRF4 CDX2 LAMA1 PPM1E NID2 RSPO4 DGKI CHL1 CCDC169 SCARF2 EMILIN3 GPR27 TAMALIN ZNF347 GDF6 GJD2 PKIA U2SURP PREX1 DPY19L2 GFRA1 B3GAT2 DMRT3 TENM4 KCNB2 ZNF625 BICC1 ADD2 KCNS3 SALL1 HSF4 ATP8A2 CNTNAP2 SLC8A3 RXRG COL4A1 LMO1 CCDC13 ZNF879 GABRB2 CADM2 SYT6 RASGRF1 KCND2 PRDM14 PAX6 SLC35F1 CLSTN2 DDIT4L SCGB3A1 LRFN5 DNM3 NKX2-1 FOXB1 PPP1R16B FNDC1 ELMO1 TMEM178B COL25A1 SHE EGFLAM ST8SIA2 ZNF285 HOXD13 TRPM3 RGMA LMX1A LMX1B NID1 SPATA32 TMEM132C TRIM71 OLIG1 ASCL1 INSYN2A CD38 AKR1B1 ZNF736 ANK1 LHFPL3 SRRM4 VEGFC PHF21B ADAM23 NPTX1 NPAS3 MOXD1 ELOVL2 VAX1 MAMDC2 PAH RIPPLY2 KAZN EIF4E1B ZNF829 GNAO1 EFCC1 PAX1 EBF3 SLC18A2 FBLL1 ARHGEF10 VGLL3 ADAMTS5 DOK6 KIF5C POU3F3 LONRF2 GRIN2C RGS7BP ERBB4 SNTG1 RIMS1 ZNF582 MMP17 RNF180 PTF1A SORCS1 KCNJ6 WDR86 JAM3 PAQR9 CRTAC1 TBXT MINAR1 NRG1 TMEM74 ZNF793 EOMES POU4F1 ANKRD34B FLT4 TCF24 FEZF1 CDH2 GALR1 OSTM1 HMX2 ELOVL4 PROKR2 WASF3 ZNF354C PODN SLITRK5 EFEMP1 RPRM CTNND2 RIMS2 FIGN ACOT12 EFS GABBR2 ZNF132 ODAD2 RBM20 CD34 SLC18A3 PHACTR3 FOXB2 ANTXR1 ADCY4 CACNA2D3 FOXI3 NCAM1 LSAMP ZNF804B SMIM43 ACTA1 RGS17 SLCO4C1 KIAA1217 GUCY1A2 FBN1 B3GAT1 PDE8B TDRD10 KCNK12 DYDC1 ZNF385B PLPP3 LAYN COL26A1 RGS6 MMP23B ZNF43 PROK2 NKX6-2 NKX6-1 KCNS2 RIMS4 GHR NEFL CNR1 GLRB PNPLA5 NTSR1 GRIN2A EDIL3 SNAI2 DRD4 NKX2-8 GLI3 TFAP2C CELF4 THSD7A METTL24 NR2E1 GDNF PPP1R3C FGF3 POMC SOX21 GSG1L FAM184B ZNF461 TM6SF1 UNC5C GFPT2 ARHGAP20 DNAH11 ZNF536 ZNF568 SNAP91 TMEM132E LRRTM1 MPDZ FOXE1 PLPP4 DLGAP1 KCNA1 NKX2-2 WNT2 EMX2 FOXL2NB VGLL2 HAND2 EPHA6 EVC INA ESRRG ALKAL1 TJP1 MEGF11 NELL1 TBX2 CUX2 DAAM2 CCDC169-SOHLH2 ZNF331 CHST10 GRID1 CHST9 STK32B BDNF TUB EPHA7 ZFPM2 ZNF671 DZIP1 FOXF2 SPSB4 ERC2 RSPO3 FREM3 AQP5 SNCB LRRC7 DMRT1 FOXG1 LRRC4 FREM2 WT1 NOVA1 PLD5 SNX32 KCNQ5 MLF1 PRDM6 RELN QKI OLIG3 EID3 SLIT2 ZBTB8B KCNB1 ADARB2 TAFA4 KCNK13 FGF5 KCNK9 FAT4 HMX3 ZFP28 POPDC1 MAL INTU C12orf56 SSTR2 ITGA4 CDHR1 BEND5 DLGAP3
Column: oncotarget-06-20863-s003.xlsx-3E-symbol
Caption: list of the most differentially expressed genes between tumor and normal are supplied in **Supplementary Table S3A**

Genes (66): ONECUT1 SLC6A15 GAD1 DMRTA2 OR5T1 EVX2 KAZALD1 PIF1 HAND1 CCDC184 OLIG1 GRIN2D PROB1 OR5H2 CHST2 MNDA CYP26A1 FOXB1 OTX1 SCGB2A2 EMX2 FOXF2 RNF207 TBC1D10C SCT DPY19L2 TLX1 TLX2 BARX1 NKX3-2 MAB21L1 POU3F3 S100P OR56A5 ISL2 SLC7A14 IGIP SLC13A5 HSF4 HMX3 USP44 PCDHGC3 TCF24 MSX1 DEFB107A TRH FGF12 ULBP1 NEUROG3 SHISAL2B C1QL3 ASCL1 HOXB13 FAIM2 MINAR1 OR56B1 OR51I1 PRAC1 C1QL1 OTX2 PTF1A TBX15 KRTAP8-1 CYP26C1 CDKN2B FOXI2
Column: oncotarget-06-20863-s003.xlsx-3H-IDs
Caption: list of the most differentially expressed genes between tumor and normal are supplied in **Supplementary Table S3A**

Genes (14): CHST2 FOXB1 IGIP OR5H2 DEFB107A FGF12 CDKN2B PIF1 USP44 HAND1 TLX2 KAZALD1 MNDA TCF24
Column: oncotarget-06-20863-s003.xlsx-3H-n_20_selection
Caption: list of the most differentially expressed genes between tumor and normal are supplied in **Supplementary Table S3A**

Paper: PMC4673235
